Paper: PMC9751823
Gene lists read by software from the paper's tables and supplementary files (Rummagene). Names were converted to human gene symbols, whatever the organism studied; row order is not kept.

Column: fbioe-10-1086357.nxml--EC_number_gene_name
Caption: genes encoding DnaK, DnaJ, Hsp20, HspA5 and HspA4 were significantly up-regulated in C (30%) D1(**Table 3**)  Differential expression of key proteins in oxidative stressCATSOD1SOD2E1.11.1.11DnaKDnaJHspA5HSP20HSPA4
Genes (5): DNAJB6 HSPA4 SOD1 SOD2 CAT
